Paper: PMC11585558 (part 4 of 7)
Gene lists read by software from the paper's tables and supplementary files (Rummagene). Names were converted to human gene symbols, whatever the organism studied; row order is not kept.

Column: 41467_2024_54547_MOESM10_ESM.xlsx-LFSMBP-PDX-Merged-Clone1_n
Genes (1926): A1BG, AAMDC, AAMP, AASDHPPT, ABCA5, ABCE1, ABCF2, ABHD10, ABHD17A, ABHD8, ABRAXAS1, ACADVL, ACBD3, ACBD6, ACP1, ACTC1, ACTG1, ACTL6A, ACTN4, ACYP1, ADAMTS1, ADAMTS6, ADD1, ADGRB1, ADGRG1, ADH5, ADIPOR2, ADISSP, ADPGK, ADRM1, ADSS2, AFF4, AFG3L2, AFMID, AGA, AGBL5, AGPAT5, AHSA1, AIFM1, AIP, AIRIM, AKAP17A, AKAP8L, AKT1S1, AKT2, ALDH1A3, ALDH7A1, ALKBH2, ALKBH4, ALKBH7, ALYREF, ANAPC11, ANAPC13, ANAPC2, ANGPTL2, ANKRD10, ANKRD13D, ANKRD17, ANKRD26, ANKRD37, ANKRD65, ANXA5, AOPEP, AP1S2, AP2M1, AP3B1, AP3D1, AP3S1, APEX1, APH1A, API5, APIP, APLP2, APMAP, APPBP2, AQR, ARC, ARF1, ARF6, ARFRP1, ARHGAP24, ARHGDIA, ARHGEF7, ARL10, ARL16, ARL2, ARL6IP4, ARMCX2, ARMCX3, ARMCX5, ARMCX6, ARPC5, ARPC5L, ARPP19, ARSK, ASF1B, ASPSCR1, ASRGL1, ASTE1, ATCAY, ATF1, ATG4B, ATL1, ATL3, ATM, ATOX1, ATP11B, ATP2C1, ATP5F1C, ATP5F1D, ATP5MC1, ATP5MC2, ATP5ME, ATP5MF, ATP5MG, ATP5MJ, ATP5PD, ATP6V0B, AURKA, B3GALT6, B4GALT3, BABAM1, BACH1, BAD, BAG2, BAG6, BAIAP2, BANF1, BASP1, BAZ2A, BAZ2B, BCAP31, BCL6, BCS1L, BDH1, BEX2, BIN1, BIRC2, BIRC5, BLOC1S4, BLVRB, BOC, BOD1, BOK, BOLA3, BOP1, BORCS8, BPTF, BRD3, BRD3OS, BRD4, BRD7, BRD8, BRD9, BRIX1, BRWD1, BSG, BTBD17, BTC, BTF3, BTF3L4, BTG2, BTG3, BUD13, C11orf58, C14orf119, C15orf61, C18orf21, C19orf12, C19orf53, C1QTNF4, C20orf96, C21orf58, C4orf46, C5orf15, C5orf24, C6orf136, C8orf33, C8orf76, C8orf82, C8orf88, C9orf78, CACTIN, CACYBP, CALCB, CAMK2N1, CAMLG, CAMTA1, CANT1, CANX, CAPRIN1, CARMIL1, CARS2, CASP6, CAT, CBFA2T2, CBFB, CBR4, CBS, CBX1, CBX2, CBX3, CBX8, CC2D1A, CCDC124, CCDC127, CCDC137, CCDC14, CCDC167, CCDC34, CCDC82, CCDC85B, CCDC90B, CCER2, CCN1, CCNB1IP1, CCND1, CCND2, CCNDBP1, CCNE2, CCNG1, CCNG2, CCNI, CCNJL, CCNL1, CCNL2, CCS, CCT3, CCT4, CCT5, CCT6A, CCT8, CD164, CD2BP2, CD320, CD47, CD55, CDC123, CDC23, CDC26, CDC34, CDC37, CDC42EP4, CDC50A, CDCA5, CDCA7L, CDIPT, CDK17, CDK5RAP2, CDK5RAP3, CDKN2AIP, CDV3, CEBPG, CEBPZ, CEBPZOS, CELF1, CENPF, CENPU, CENPV, CEP170, CEP20, CEP57, CEP89, CEP95, CERS4, CFAP300, CFAP36, CFAP68, CFAP97, CFL1, CGAS, CHAF1A, CHCHD3, CHCHD6, CHD2, CHD4, CHERP, CHIC2, CHMP5, CHRNA4, CHST14, CHTOP, CIAO2A, CIRBP, CISD2, CKAP4, CKB, CKS2, CLEC14A, CLIC1, CLIC3, CLINT1, CLIP2, CLIP3, CLMP, CLNS1A, CLPP, CLTA, CLTB, CLVS2, CMBL, CMSS1, CNBP, CNFN, CNIH1, CNIH4, CNOT7, CNOT8, COA4, COA6, COIL, COL21A1, COL25A1, COLGALT2, COMMD5, COPB1, COPB2, COPE, COPS4, COPS5, CORO1B, COX11, COX17, COX19, COX6A1, COX6B1, COX7A2, COX7A2L, COX7C, COX8A, COXFA4, CPSF1, CPSF6, CPZ, CRTC1, CRTC2, CRYAB, CRYGD, CRYZL1, CSDE1, CSKMT, CSNK1A1, CSNK1G2, CSNK2A1, CSNK2B, CSTPP1, CTBP1, CTCF, CTDNEP1, CTDSPL, CTNNA1, CTSF, CTSL, CTXN1, CUL1, CWC15, CWC27, CXXC5, CYBC1, CYC1, CYFIP2, CYSTM1, CYYR1, DAAM1, DALRD3, DAPK3, DAXX, DBN1, DCAF13, DCAF15, DCAF16, DCAF7, DCK, DCP2, DCTD, DCTN4, DCUN1D5, DCXR, DDA1, DDB1, DDX27, DDX39A, DDX41, DDX46, DDX49, DDX5, DDX56, DECR1, DENND4C, DENR, DEPDC7, DERL1, DES, DESI2, DGAT1, DGUOK, DHCR7, DHPS, DHRS4, DHRSX, DHX15, DHX30, DHX40, DHX9, DIABLO, DIMT1, DIP2C, DIRAS1, DIXDC1, DKK2, DLG4, DLGAP4, DLL3, DMAC2, DMRTA1, DNAAF2, DNAJA2, DNAJB1, DNAJB14, DNAJC18, DNAJC19, DNAJC21, DNAJC4, DNLZ, DNM1L, DNMT1, DNPEP, DNPH1, DOK7, DONSON, DPF2, DPH5, DPH6, DPH7, DPP7, DPYSL3, DPYSL4, DRAP1, DRC11, DROSHA, DSE, DSTN, DTX3, DTYMK, DUS3L, DUSP1, DUSP26, DVL3, DYNLT1, DYRK4, EBF1, EBNA1BP2, ECH1, ECHDC2, ECSIT, EEF1A1, EEF1B2, EEF1D, EEF1G, EEF2, EFEMP2, EFTUD2, EGR1, EI24, EIF1AY, EIF2AK4, EIF2S2, EIF3G, EIF3H, EIF3J, EIF3K, EIF3M, EIF4A1, EIF4A2, EIF4A3, EIF4B, EIF4E, EIF4EBP1, EIF4EBP3, EIF4H, ELAVL1, ELAVL3, ELF2, ELOC, ELOF1, ELP4, EMC4, EMC6, EMSY, ENO2, ENOPH1, ENSA, ENTPD2, ENY2, EP400, EPB41L4B, EPC1, ERC1, ERCC6L2, ERI3, ESRRB, ETHE1, EXOC2, EXOC3L1, EXOC7, EXOSC3, EXOSC4, EXOSC5, EXOSC9, F12, F2R, FABP5, FADS1, FADS2, FAF2, FAHD2B, FAM110B, FAM111B, FAM131A, FAM13A, FAM13B, FAM162A, FAM174C, FAM177A1, FAM229A, FAM32A, FAM53C, FAM89B, FARSA, FARSB, FASTKD2, FAU, FBH1, FBL, FBRSL1, FBXL5, FBXO17, FBXO22, FBXO25, FBXO3, FBXO42, FBXO45, FBXW11, FEN1, FHL2, FIBP, FJX1, FKBP4, FKBP8, FKBP9, FMNL1, FMNL2, FNBP1L, FNBP4, FNTA, FOXM1, FOXO3, FOXRED1, FOXS1, FRG1, FRYL, FSD1, FSTL4, FTH1, FTL, FTSJ3, FUOM, FUZ, FXR1, G3BP1, GAB1, GADD45B, GADD45GIP1, GAMT, GANAB, GAPDH, GAR1, GART, GASK1B, GATAD1, GATD1, GBP1, GCA, GCDH, GCK, GDI2, GEMIN5, GET1, GET3, GFRA1, GGCT, GGH, GID8, GLMN, GNG5, GNPAT, GNPDA1, GOLGA7, GOLGB1, GOLPH3, GPANK1, GPBP1, GPC1, GPC2, GPN3, GPR108, GPR137, GPR161, GPRC5C, GPRIN1, GPS1, GPX1, GPX4, GRB2, GRHPR, GRIA4, GRK2, GRK6, GRPEL1, GRPEL2, GRSF1, GSK3A, GSPT1, GSTM1, GSTP1, GTF2F1, GTF2H1, GTF3C6, GTPBP4, GUK1, H1-10, H2AC25, H2AX, H2AZ1, H2AZ2, H3-3B, H4C3, HACD3, HADH, HARS2, HAUS5, HAX1, HBS1L, HCAR3, HDAC3, HDGFL2, HDLBP, HECTD4, HENMT1, HERC2, HERPUD1, HES6, HEXIM1, HEXIM2, HGS, HHIP, HIGD2A, HIKESHI, HINT1, HINT3, HIRIP3, HLTF, HM13, HMG20B, HMGA1, HMGB2, HMGB3, HNRNPA0, HNRNPA1, HNRNPA2B1, HNRNPAB, HNRNPC, HNRNPD, HNRNPDL, HNRNPH1, HNRNPL, HNRNPM, HNRNPR, HNRNPU, HNRNPUL1, HOMER3, HOOK2, HOOK3, HPF1, HRAS, HS3ST5, HSD11B1L, HSD17B11, HSD17B12, HSD17B4, HSF2, HSP90AA1, HSPA14, HSPA1B, HSPA4, HSPA8, HSPA9, HSPD1, HSPH1, HYPK, IAH1, IDH2, IDH3G, IER2, IFNGR1, IFNGR2, IFT22, IFT25, IFT52, IGSF11, IGSF8, IK, ILF3, ILKAP, IMMP1L, IMPA2, IMPDH1, INF2, ING4, INPPL1, INSM1, INSR, INTS12, INTS5, IREB2, IRF1, IRF2, IRF2BPL, ISG20L2, ISOC1, ISYNA1, ITGB3BP, IVNS1ABP, IWS1, JADE1, JMJD6, JPT1, JTB, JUN, JUNB, JUND, KANSL1, KARS1, KAT2A, KAT5, KAT8, KATNA1, KCNJ12, KCNQ2, KDM2B, KEAP1, KGD4, KHDC4, KHDRBS1, KHDRBS3, KHSRP, KIAA1191, KIF1B, KIF2A, KIF3B, KLF11, KLF3, KLHDC2, KLHL24, KMT2A, KMT2C, KPNA2, KPNA5, KPNB1, KTI12, KXD1, KYAT3, L3MBTL4, LAMA5, LAMTOR2, LAMTOR5, LAPTM4B, LARP1, LARP1B, LARP7, LARS1, LDHA, LDLRAD3, LEF1, LENG8, LEPROTL1, LGALS3BP, LIMD2, LMAN2, LMNB1, LMO4, LNPK, LONP1, LOXL1, LPAR2, LPCAT1, LRBA, LRP12, LRPAP1, LRRC42, LRRC45, LRRC59, LRRFIP1, LRWD1, LSM14A, LSM2, LSM3, LSM4, LSM6, LSM7, LTAP1, LTBP3, LUC7L, LUC7L3, MACROD1, MACROH2A1, MACROH2A2, MAD2L1, MAD2L2, MAEA, MAF1, MALSU1, MAML3, MAN1B1, MAN2A1, MAP1B, MAP1S, MAP2K2, MAP2K3, MAP2K6, MAP2K7, MAP4K5, MAPK6, MAPKAPK2, MAPKBP1, MARCHF6, MAST1, MAT2A, MAT2B, MATR3, MAU2, MAZ, MBD3, MBNL1, MCCC2, MCM2, MCM7, MCOLN1, MCRIP1, MCUB, MDGA1, MED13L, MED16, MED17, MED19, MED28, MED7, MEGF8, MEGF9, MESP1, MET, METAP1, METAP2, METTL13, METTL23, METTL26, METTL2B, METTL3, MEX3A, MFAP2, MFF, MFSD11, MGLL, MGP, MGST3, MICOS10, MICOS13, MIDN, MIMS2, MINK1, MIS18A, MKNK2, MLEC, MLLT11, MOB1B, MPI, MPLKIP, MRE11, MRFAP1, MRM3, MRNIP, MRPL1, MRPL11, MRPL16, MRPL18, MRPL19, MRPL20, MRPL21, MRPL22, MRPL24, MRPL27, MRPL3, MRPL34, MRPL36, MRPL37, MRPL38, MRPL39, MRPL4, MRPL48, MRPL49, MRPL51, MRPL52, MRPL53, MRPL54, MRPS12, MRPS15, MRPS18C, MRPS21, MRPS23, MRPS27, MRPS30, MRPS6, MRPS7, MSH3, MSH6, MSI2, MSL2, MT-ND1, MTA1, MTERF3, MTERF4, MTF2, MTHFD1, MTHFD2, MTHFD2L, MTNAP1, MTR, MTRES1, MTREX, MTURN, MUS81, MVB12A, MXD3, MYCL, MYCN, MYDGF, MYL12B, MYL5, MYL6B, MYO1B, MYO7A, MYOZ3, MZF1, MZT2B, NAA38, NAA40, NAB2, NAF1, NAGK, NAMPT, NAP1L1, NARF, NASP, NAT9, NBEAL1, NCAPG, NCAPG2, NCBP1, NCBP2AS2, NCOR1, NDST3, NDUFA10, NDUFA11, NDUFA13, NDUFA2, NDUFA3, NDUFA8, NDUFAB1, NDUFAF2, NDUFAF6, NDUFAF8, NDUFB1, NDUFB11, NDUFB2, NDUFB4, NDUFB6, NDUFB7, NDUFC1, NDUFC2, NDUFS2, NDUFS3, NDUFS4, NDUFS5, NDUFS6, NDUFS7, NDUFS8, NDUFV1, NDUFV2, NDUFV3, NEDD8, NEIL2, NELFA, NELFCD, NELFE, NEURL1, NFATC3, NFIC, NFIX, NFKBIA, NFKBIB, NFKBIL1, NFRKB, NGDN, NGFR, NHERF1, NHP2, NICOL1, NIF3L1, NKAIN3, NLN, NMD3, NME1, NME1-NME2, NME2, NME3, NMRAL1, NMT2, NMU, NNAT, NNT, NOA1, NOB1, NOC2L, NOL11, NOL7, NOL8, NOP14, NOP16, NOP2, NPDC1, NPEPPS, NPM1, NQO2, NR2C2AP, NR2F6, NRBP1, NREP, NRG2, NRXN1, NRXN2, NSA2, NSD1, NSD2, NSUN2, NSUN5, NT5C, NT5C3B, NTAQ1, NTNG2, NUB1, NUBP2, NUCB2, NUDCD1, NUDT1, NUDT16L1, NUDT5, NUMA1, NUP155, NUP205, NUP54, OAZ1, OCIAD1, OCIAD2, OLA1, OPTN, ORAI2, ORC4, OSBPL2, OST4, OXLD1, P4HB, P4HTM, PA2G4, PAAF1, PABPC1, PABPC4, PABPN1, PAF1, PAFAH1B3, PAGR1, PAICS, PAIP2, PAK1, PAK2, PALLD, PALM, PAPOLA, PAPSS1, PARK7, PARL, PARP16, PAXBP1, PAXX, PC, PCBD1, PCBP3, PCDH18, PCDHB2, PCIF1, PCLAF, PCM1, PCMT1, PCNA, PCNP, PCNT, PDCD2, PDCD5, PDCD6, PDCL3, PDE5A, PDGFA, PDLIM3, PDLIM4, PDXK, PDZD11, PEMT, PET100, PET117, PEX3, PFDN1, PFDN2, PFDN4, PFDN5, PGD, PGLS, PGRMC2, PHACTR1, PHAX, PHB1, PHC1, PHF21A, PHGDH, PHPT1, PHYKPL, PIAS1, PIAS4, PIGF, PIH1D1, PIK3R1, PIN1, PIP5K1A, PIP5K1C, PITRM1, PJA2, PJVK, PKN1, PLA2G12A, PLCH1, PLD3, PLEKHG5, PLEKHJ1, PLIN2, PLIN3, PLK2, PLOD3, PLP2, PLPP5, PLRG1, PMPCA, PMS2, PNISR, PNKD, PNMA1, PNMA2, PNN, PNPLA6, POGZ, POLB, POLD2, POLD3, POLK, POLR1H, POLR2C, POLR2E, POLR2G, POLR2H, POLR2I, POLR2J, POLR2L, POLR3E, POLR3G, POLRMT, POP4, POP5, POP7, POPDC3, PPA2, PPAT, PPFIA1, PPIE, PPIH, PPM1B, PPM1D, PPME1, PPP1CA, PPP1CC, PPP1R14B, PPP1R15A, PPP1R35, PPP2CA, PPP2R1B, PPP3CA, PPP4C, PPP5C, PPP6R3, PPT1, PPWD1, PRCC, PRDM2, PRDX2, PRDX4, PRDX5, PREB, PRELID1, PRELID3B, PREP, PRIMPOL, PRKAG2, PRKAR1B, PRKCI, PRKCSH, PRKCZ, PRKX, PRLR, PRMT1, PRMT2, PRMT2IP, PRNP, PRPF19, PRPF38A, PRPF38B, PRPF40A, PRPF6, PRPSAP1, PRR11, PRR3, PRR7, PRRC2A, PRSS23, PRTFDC1, PSENEN, PSIP1, PSMA5, PSMB2, PSMB5, PSMC3, PSMC5, PSMD3, PSMD4, PSMD5, PSMD8, PSME1, PSMF1, PSMG1, PSMG2, PSMG4, PTBP1, PTCH1, PTCH2, PTDSS1, PTMA, PTOV1, PTPMT1, PTPN13, PTPN2, PTPRD, PTPRK, PTPRS, PTRHD1, PTTG1, PUF60, PURB, PUS7, PYCR1, PYURF, QTRT1, R3HCC1, RAB10, RAB11B, RAB14, RAB1B, RAB24, RAB2A, RAB32, RAB40B, RAB5IF, RAB6A, RAB6B, RAB8A, RABGGTA, RABGGTB, RABL6, RAC3, RACK1, RAD1, RAD21, RAD23A, RAD23B, RAD50, RAD51C, RAE1, RALBP1, RALGAPA2, RALGDS, RAN, RANBP3, RARRES2, RARS1, RASSF1, RBBP6, RBIS, RBM15B, RBM22, RBM25, RBM27, RBM3, RBM33, RBM34, RBM39, RBM4, RBM42, RBM4B, RBM6, RBM8A, RBMX, RBP1, RBPJ, RCC1, RCC2, RCN1, RCN2, RCOR2, RDH11, RDX, REEP5, REPIN1, RERE, REV1, REV3L, REX1BD, REXO2, RFC4, RFC5, RFX1, RGMA, RGMB, RGS12, RGS3, RHOBTB3, RING1, RIOK1, RIPPLY2, RNASEH2A, RNASEH2C, RNF114, RNF121, RNF126, RNF130, RNF145, RNF149, RNF212, RNF214, RNF220, RNF24, RNF4, RNF44, RNF7, RNF8, RNMT, RNPC3, ROMO1, ROR1, RP9, RPA2, RPL12, RPL18A, RPL22L1, RPL26L1, RPL30, RPL34, RPL36, RPL36AL, RPL37, RPL38, RPL39L, RPL41, RPL7, RPL7A, RPL9, RPLP2, RPN1, RPP38, RPS13, RPS14, RPS15, RPS16, RPS19, RPS21, RPS23, RPS25, RPS27L, RPS28, RPS29, RPS3, RPS3A, RPS4Y1, RPS5, RPS6KB2, RPS8, RRM2, RRP1B, RRP9, RSAD1, RSL1D1, RSRC1, RSRC2, RTF2, RTN3, RTN4, RTRAF, RUFY1, RUFY2, RUFY3, RWDD1, SAC3D1, SAE1, SAFB, SAFB2, SAMD1, SAMD4B, SAP30, SAP30BP, SARAF, SART3, SBSPON, SCAMP1, SCAMP4, SCAND1, SCAPER, SCCPDH, SCG5, SCML1, SCOC, SCYL1, SDF4, SDHA, SDHB, SEC13, SEC14L1, SEC24B, SEC31A, SEC61B, SECISBP2, SEH1L, SELENOH, SELENOM, SEMA6A, SENP5, SEPHS2, SEPTIN10, SERBP1, SERINC1, SERPINF1, SERPING1, SERPINH1, SERTAD1, SF1, SF3A2, SF3B1, SF3B2, SF3B4, SF3B5, SF3B6, SFPQ, SFSWAP, SGCB, SGCE, SGTA, SH3GL1, SHARPIN, SHD, SHOX2, SHPRH, SHROOM2, SIAH2, SIKE1, SIN3B, SINHCAF, SIRT2, SIVA1, SKA2, SKP1, SKP2, SLBP, SLC12A7, SLC16A9, SLC19A1, SLC1A5, SLC20A1, SLC25A33, SLC25A36, SLC25A6, SLC29A1, SLC30A5, SLC30A9, SLC33A1, SLC35G2, SLC36A4, SLC38A1, SLC39A1, SLC39A3, SLC3A2, SLC4A2, SLC5A6, SLC75A1, SLCO2A1, SLIRP, SLU7, SMAD1, SMAD4, SMAD5, SMARCA4, SMARCA5, SMARCC1, SMARCD1, SMCHD1, SMIM15, SMIM20, SMIM26, SMIM7, SMN2, SMPD4, SMURF2, SNAP25, SND1, SNF8, SNRNP40, SNRPA, SNRPB, SNRPD1, SNRPE, SNRPF, SNX2, SOD1, SOX15, SOX4, SOX9, SPAG16, SPC24, SPCS2, SPDL1, SPECC1, SPHK1, SPOP, SPTY2D1, SQLE, SQSTM1, SRA1, SREK1, SRM, SRP19, SRP72, SRPK1, SRPK2, SRPRA, SRRT, SRSF1, SRSF10, SRSF2, SRSF3, SRSF4, SRSF5, SRSF7, SSBP2, SSBP4, SSNA1, SSR3, SSR4, SSRP1, ST3GAL3, ST3GAL4, STAG1, STARD3NL, STAU1, STIP1, STK25, STMN1, STMN2, STRN4, STT3A, STX10, SUB1, SUGP1, SUGP2, SUMF2, SUMO2, SUMO3, SUPT16H, SUPT4H1, SUPT5H, SUPT7L, SURF1, SUSD4, SUZ12, SYAP1, SYNE2, SYNGR2, SYT1, SYT7, SYVN1, TACC3, TACO1, TAF10, TAF1D, TAF6L, TAF7, TAF9, TAGLN3, TARDBP, TARS1, TAX1BP3, TBC1D14, TBC1D7, TBC1D9, TBC1D9B, TBCA, TBCD, TBL1X, TBL3, TCAF1, TCEA2, TCEAL1, TCEAL3, TCERG1, TCERG1L, TCF12, TDRP, TECR, TENM3, TENT2, TENT4A, TERF1, TET1, TFB2M, TFRC, TGFB1I1, TGFB2, TGIF2, THAP12, THOC2, THOC3, THOP1, THYN1, TIA1, TICAM1, TIMM10, TIMM13, TIMM17A, TIMM29, TIMM44, TIMM50, TIMM8B, TJAP1, TLCD5, TMA16, TMED2, TMED4, TMEM11, TMEM123, TMEM126A, TMEM126B, TMEM131L, TMEM132A, TMEM144, TMEM145, TMEM147, TMEM14A, TMEM14C, TMEM161A, TMEM165, TMEM168, TMEM179B, TMEM18, TMEM198, TMEM216, TMEM222, TMEM223, TMEM243, TMEM25, TMEM258, TMEM259, TMEM50A, TMEM59L, TMSB15A, TMSB15B, TMSB4X, TMUB1, TMX1, TNIP1, TNIP2, TNPO2, TOMM20, TOMM5, TOMM7, TONSL, TOR1B, TP53, TP53BP1, TPBGL, TPD52, TPGS1, TPM2, TPM4, TPPP3, TPR, TPRA1, TRA2A, TRAF5, TRAFD1, TRIB2, TRIB3, TRIM27, TRIM33, TRIM37, TRIM44, TRIM65, TRIO, TRIP12, TRIP13, TRIR, TRMT1, TRMT10A, TRMT10C, TRMT112, TRPT1, TSC1, TSEN15, TSEN54, TSG101, TSPAN17, TSPAN4, TSPAN7, TSPOAP1, TTC1, TTC13, TTC17, TTC28, TTC3, TTC9C, TUBA1A, TUBA1B, TUBB, TUBB2B, TUBB4B, TUBB6, TUSC1, TUSC3, TWIST2, TWSG1, TXNDC17, TYMS, UBA2, UBA52, UBAC1, UBE2B, UBE2C, UBE2D2, UBE2D3, UBE2D4, UBE2E1, UBE2G2, UBE2K, UBE2L6, UBE2M, UBE2O, UBE2S, UBE2T, UBE2V1, UBE2V2, UBL5, UBLCP1, UBXN1, UBXN6, UCHL1, UCK1, UCKL1, UFC1, UFSP2, UGCG, UGT8, UNC45A, UQCC2, UQCC3, UQCC5, UQCC6, UQCRB, UQCRFS1, UQCRH, UQCRQ, URI1, USE1, USP13, USP22, USP28, USP46, USP48, UTP18, UTP25, UTP3, UXT, VAPA, VARS1, VCF1, VDAC1, VEZF1, VKORC1, VMP1, VPS26B, VPS28, VPS37B, VPS51, VPS72, WAC, WBP2, WDR1, WDR12, WDR13, WDR18, WDR45B, WDR74, WDR83, WDR83OS, WLS, WWTR1, XAB2, XKR9, XPA, XRCC1, XRN1, XTBD1, YBEY, YEATS2, YIF1A, YIPF5, YJU2B, YME1L1, YTHDC1, YTHDF2, YY1AP1, ZBED11, ZBED3, ZBTB10, ZBTB18, ZBTB35, ZC2HC1A, ZC3H15, ZCCHC3, ZCRB1, ZDHHC21, ZFR, ZFTRAF1, ZMIZ1, ZMYND11, ZMYND19, ZNF141, ZNF146, ZNF189, ZNF254, ZNF292, ZNF3, ZNF302, ZNF333, ZNF345, ZNF367, ZNF37A, ZNF423, ZNF426, ZNF43, ZNF430, ZNF439, ZNF493, ZNF496, ZNF506, ZNF519, ZNF529, ZNF566, ZNF574, ZNF580, ZNF581, ZNF626, ZNF639, ZNF655, ZNF66, ZNF692, ZNF704, ZNF706, ZNF711, ZNF714, ZNF718, ZNF721, ZNF736, ZNF738, ZNF75A, ZNF766, ZNF791, ZNF827, ZNF830, ZNF85, ZNF875, ZNF880, ZNF91, ZNHIT2, ZNHIT3, ZNRD2, ZSCAN9, ZYG11B

Column: 41467_2024_54547_MOESM10_ESM.xlsx-LFSMBP-PDX-Merged-Clone3_n
Genes (1899): AANAT, AARS1, ABAT, ABCC10, ABHD15, ABHD17B, ACACA, ACAT2, ACO2, ACOT9, ACSBG1, ACSF3, ACTA2, ACTB, ACTC1, ACTN1, ACTR10, ACTR1B, ACTR2, ACTR3, ACTR3B, ACVR1, ADAM15, ADAMTS7, ADAR, ADCYAP1, ADGRV1, ADHFE1, ADK, ADNP2, ADPRHL1, ADPRS, ADSL, AFF3, AFG3L2, AGO1, AHCY, AHNAK, AK1, AK4, AKAP9, AKR7A2, AKT1, ALAD, ALDH16A1, ALDH18A1, ALDH2, ALDH3A2, ALDH4A1, ALDH9A1, ALDOA, ALDOC, ALG2, ALG5, AMD1, AMER2, ANAPC1, ANAPC16, ANAPC5, ANKRD10, ANKRD11, ANKRD35, ANKRD54, ANKS1A, ANP32B, ANP32E, ANXA11, ANXA2, ANXA4, ANXA6, AP1G1, AP1S1, AP2S1, AP3B2, AP4M1, AP5Z1, APBA2, APEH, APOL4, APOM, APOO, APP, APRT, ARF5, ARFGAP3, ARGLU1, ARHGAP11A, ARHGAP11B, ARHGAP12, ARHGAP17, ARHGAP21, ARHGAP35, ARHGEF3, ARHGEF37, ARHGEF9, ARID3B, ARID4A, ARID5A, ARK2C, ARL3, ARL6IP1, ARL6IP6, ARMC1, ARMC10, ARMH1, ARPC1A, ARRB1, ARRB2, ARV1, ARVCF, ASB8, ASF1A, ASL, ASPH, ATAD2, ATF4, ATF5, ATG101, ATG7, ATOH1, ATP1A1, ATP1A2, ATP2B1, ATP5F1A, ATP5F1B, ATP5IF1, ATP5MC3, ATP5MK, ATP5PB, ATP5PO, ATP6AP1, ATP6AP2, ATP6V0A2, ATP6V0C, ATP6V0E2, ATP6V1E1, ATP6V1G2, ATXN10, AVL9, B3GALNT1, B3GALNT2, BAG3, BAG5, BANP, BAX, BBLN, BCAR3, BCCIP, BCL11A, BCL2L13, BCL6B, BEX1, BEX3, BID, BIN3, BLOC1S1, BLTP3B, BMI1, BMS1, BOLA2B, BORCS5, BORCS7, BPHL, BRD2, BRF2, BRK1, BRPF3, BSDC1, BTBD7, BTG1, BTRC, BUB1, C11orf96, C12orf57, C14orf180, C15orf40, C18orf32, C1orf115, C1orf174, C1orf50, C1orf54, C22orf39, C3orf22, C4orf33, C6orf120, C6orf62, C8orf88, C9orf85, CA14, CABIN1, CACNA2D1, CAD, CADM3, CALD1, CALM2, CALM3, CAMK1D, CAMTA2, CAP1, CAPZA2, CAPZB, CARD8, CARF, CARHSP1, CARNMT1, CAVIN1, CBFA2T3, CBX5, CBY1, CCAR1, CCDC120, CCDC167, CCDC169, CCDC185, CCDC25, CCDC32, CCDC86, CCDC93, CCHCR1, CCNT2, CCSER1, CCSER2, CCT2, CD83, CD9, CD99, CDC16, CDC20, CDC45, CDC5L, CDCA2, CDCA3, CDCA7, CDH2, CDH22, CDHR1, CDK1, CDK10, CDK11A, CDK18, CDK8, CDKN2C, CDPF1, CDT1, CELF2, CELF4, CENPA, CENPK, CENPM, CENPT, CEP126, CEP15, CEP164, CEP19, CEP350, CEP68, CERK, CERS6, CES2, CETN2, CGRRF1, CHADL, CHAF1B, CHCHD2, CHD1L, CHD3, CHD9, CHFR, CHGA, CHI3L2, CHM, CHMP1A, CHMP2A, CHST13, CHSY1, CHURC1, CIAO3, CIRSR, CISD1, CITED4, CIZ1, CKAP2, CKS1B, CKS2, CLDN11, CLIP1, CLK1, CLPTM1, CLYBL, CMAS, CMIP, CMTM3, CNMD, CNN2, CNN3, CNP, CNPPD1, CNST, CNTRL, COMMD3, COMMD4, COMMD6, COMT, COPA, COPS8, COPZ1, COQ10A, COQ8A, COQ8B, COTL1, COX16, COX20, COX4I1, COX5A, CPAP, CPE, CPM, CPNE2, CPT1C, CPXM1, CRAMP1, CRB1, CRBN, CRCP, CREBBP, CRIP1, CRIP2, CRKL, CRLS1, CRNKL1, CROCC, CRY1, CRYZ, CS, CSGALNACT2, CSNK1E, CSNK1G1, CSRNP3, CST3, CSTF2, CTBP2, CTDSP1, CTDSP2, CTDSPL2, CTNNB1, CTR9, CTSZ, CTTNBP2NL, CTU2, CUL3, CUL4A, CUTA, CXADR, CXCR4, CXXC1, CYB5A, CYB5B, CYB5R3, CYB5R4, CYFIP1, CYP51A1, CZIB, DACH1, DAP, DARS1, DBI, DBNDD1, DBNDD2, DCAF13, DCC, DCP1B, DCPH1, DCT, DCTN1, DCTN3, DCTPP1, DCX, DDAH1, DDIT4, DDT, DDX11, DDX17, DDX21, DDX23, DDX24, DDX39B, DDX3Y, DDX50, DEDD2, DEK, DENND6A, DEPDC5, DERL2, DESI1, DGCR2, DGCR6L, DHCR24, DHFR, DHRS1, DHRS4L2, DHRS7, DHTKD1, DHX34, DHX36, DIDO1, DIPK2A, DIS3, DKC1, DMAC1, DMAP1, DMPK, DNAAF4, DNAAF9, DNAJA3, DNAJB5, DNAJC15, DOCK1, DOK1, DOLK, DPF3, DPH2, DPM3, DRD2, DRG1, DRG2, DSCC1, DSN1, DSTYK, DTYMK, DUS4L, DUT, DYNC1I1, DYNC1LI2, DYNC2I2, DYNLL1, DYNLT2B, DYNLT3, DYRK1B, E2F1, EBAG9, ECD, ECE1, ECE2, ECHS1, ECI1, EDC4, EDEM3, EDF1, EEF1AKMT1, EEF1AKMT3, EEF1B2, EEF1D, EEFSEC, EEIG2, EFNA4, EFS, EGFR, EGLN1, EID1, EIF1AX, EIF2A, EIF2B4, EIF2S3, EIF3A, EIF3B, EIF3C, EIF3CL, EIF3D, EIF3E, EIF3F, EIF3I, EIF3L, EIF4EBP2, EIF4G2, EIF5A2, EIF6, EIPR1, ELN, ELOB, ELOVL2, ELOVL5, ELP2, ELP6, EMC10, EMD, EMILIN1, EMILIN3, EML1, EMP2, EMP3, ENHO, ENO1, ENTR1, EOLA2, EPB41L1, EPG5, EPHB4, EPN1, ERCC1, ERCC2, ERCC3, ESCO2, ESD, ESS2, ETFB, ETV5, EVC, EWSR1, EXD3, EXOC6, EXOSC7, EXOSC8, EXTL3, EYA1, EYA3, EZR, FABP7, FAM133B, FAM156B, FAM178B, FAM184A, FAM204A, FAM217B, FAM50A, FAM53B, FAM89A, FANCA, FANCI, FAP, FASTKD4, FAT1, FAXC, FBLN1, FBXL4, FBXO16, FBXO21, FBXO44, FBXO7, FBXW4, FCSK, FDFT1, FDX1, FDX2, FECH, FEZ1, FGD4, FGFBP3, FH, FHIP1B, FHL3, FIS1, FKBP10, FKBP1A, FKBP1B, FKBP1C, FKBPL, FLNA, FLRT3, FLYWCH1, FLYWCH2, FMC1-LUC7L2, FMR1, FNBP1, FNBP1L, FNDC4, FOSB, FOXN3, FOXP1, FRA10AC1, FRAT2, FRMD4B, FRMPD3, FRRS1L, FSCN1, FUNDC1, FUNDC2, FUS, FZD3, G2E3, G6PD, GABPB2, GABRA1, GABRA2, GABRD, GADD45G, GAP43, GAPDH, GARIN5A, GATD3, GBA1, GBF1, GCAT, GCSH, GDI1, GEMIN2, GEMIN8, GEN1, GGCX, GHITM, GID4, GINS1, GINS2, GINS3, GINS4, GLCCI1, GLCE, GLUD1, GLUL, GLYR1, GMEB2, GMFB, GMNN, GMPPB, GMPR, GMPS, GNAO1, GNAS, GNB1, GNG4, GNG5, GNPTG, GOLGA8A, GOLIM4, GOLM1, GOLT1B, GOT1, GPALPP1, GPATCH2L, GPATCH3, GPATCH4, GPBP1L1, GPC6, GPHN, GPR137C, GPR180, GPR68, GPR85, GPRASP2, GPRIN2, GRAMD1A, GRIA2, GRID1, GRIK3, GRK3, GRN, GSDME, GSE1, GSN, GSPT2, GSS, GSTM2, GSTO1, GTF2IRD2, GTF2IRD2B, GTF3A, GTF3C2, GTF3C3, GTF3C5, GTPBP1, GUCD1, GUSB, GXYLT1, GYG1, GYPC, GZF1, H2AC12, H2AC13, H2AC20, H3-3A, H3C10, H4C3, HACD1, HACL1, HADHA, HAGH, HAUS1, HAUS2, HAUS4, HCFC1R1, HDAC2, HDAC6, HDAC8, HDHD5, HEATR1, HEATR3, HEBP1, HELLS, HERC1, HERC4, HERPUD2, HIBADH, HIF1A, HIGD1A, HIP1R, HIVEP3, HLA-E, HMCES, HMGB1, HMGCR, HMGN2, HMGN3, HMGN5, HMX1, HNRNPA1L2, HNRNPF, HP1BP3, HPS1, HPS4, HSF1, HSP90AB1, HSP90B1, HSPA12A, HTATSF1, HYCC1, HYI, ICA1, IDH1, IDH3B, IDI1, IER5L, IFI44L, IFI6, IFT140, IFT172, IFT38, IFT54, IFT56, IFT57, IFT70A, IFT80, IFT81, IGBP1, IGDCC3, IGF2BP3, IGFBP2, IGFBP5, IGFBPL1, IKBIP, IKBKG, IL10RB, IL6ST, ILF2, IMMP2L, IMMT, ING3, INKA2, INPP5K, INSIG1, INSIG2, INSM2, INTS13, INTS6, INTS8, IPO5, IQCB1, IRF3, ISOC2, IST1, ISY1, ITCH, ITGA7, ITGB1BP1, ITGBL1, ITM2B, ITPK1, JARID2, JKAMP, JMJD1C, JOSD2, JUP, KAT6B, KAZN, KBTBD11, KBTBD2, KBTBD6, KCNMB1, KCNMB4, KCTD17, KCTD3, KCTD9, KDELR1, KDM5A, KDM5C, KIAA0586, KIDINS220, KIF11, KIF21A, KIF22, KIF26A, KIF2C, KIF5C, KIFC1, KLF6, KLHDC3, KLHDC4, KLHDC8A, KLHL23, KLHL7, KNSTRN, KPNA3, KRAS, KRT10, KRT14, KRT17, KRT19, KTN1, L3MBTL3, LACTB, LAGE3, LAMA1, LAMB2, LAMP1, LAPTM4A, LAYN, LBR, LCMT1, LDHB, LEKR1, LGALS1, LHFPL6, LHX1, LIG1, LMAN1, LMBR1, LMBR1L, LMNA, LMO3, LPCAT4, LPIN1, LRATD1, LRFN3, LRIF1, LRRC1, LRRC20, LRRC24, LRRC41, LRRC47, LRRC58, LRRN1, LSM14B, LSM2, LSS, LTA4H, LTBP4, LTC4S, LY6E, LYRM1, LYSMD2, LYST, LZTS2, M6PR, MAB21L1, MAD1L1, MAFB, MAGED2, MAGEH1, MAGOHB, MAK16, MAMLD1, MAOB, MAP1A, MAP1LC3A, MAP1LC3B, MAP2, MAP3K7, MAP7D2, MAP7D3, MAPDA, MAPK10, MAPK15, MARCKS, MARK1, MARVELD1, MATCAP2, MAZ, MBTPS1, MCCC1, MCFD2, MCM3, MCM4, MCM5, MCM7, MCMBP, MCUR1, MDFI, MDH1, MDK, MDM2, MDM4, MDN1, ME1, ME2, MECP2, MED22, MED30, MED4, MESD, METRN, METTL9, MFNG, MFSD2A, MGAT1, MGAT4A, MGME1, MGRN1, MIB1, MICAL1, MICU1, MICU2, MID1IP1, MIF, MIIP, MKI67, MLF1, MLST8, MLX, MMS19, MMS22L, MNT, MOAP1, MOB3A, MOB4, MON1B, MON2, MORC2, MPDZ, MPG, MPHOSPH8, MPP1, MPST, MPZL1, MRLN, MRPL13, MRPL15, MRPL17, MRPL3, MRPL35, MRPL40, MRPL43, MRPL47, MRPL50, MRPL57, MRPL9, MRPS16, MRPS22, MRPS25, MRPS35, MRPS9, MRTFB, MSANTD3, MSC, MSH2, MSN, MSRA, MSRB2, MSTO1, MT-ATP6, MT-ATP8, MT-CO1, MT-CO2, MT-CO3, MT-CYB, MT-ND1, MT-ND2, MT-ND3, MT-ND4, MT-ND4L, MT-ND5, MTAP, MTCH1, MTDH, MTG1, MTHFR, MTIF3, MTPN, MTSS1, MVD, MXI1, MXRA7, MYADM, MYBL2, MYH9, MYL9, MYLIP, MYLK, MYO3A, MYO6, MZT1, NAA10, NAA25, NAA50, NAP1L4, NAPA, NAPB, NARS1, NAT14, NBPF14, NCAPD2, NCK1, NCOA6, NCOR2, NCSTN, NDE1, NDFIP2, NDN, NDRG2, NDUFA3, NDUFA5, NDUFA6, NDUFA9, NDUFAF7, NDUFB1, NDUFB10, NECAB3, NECAP2, NEDD4L, NEIL3, NEK2, NEK3, NELL2, NEMF, NENF, NEO1, NFATC1, NFATC2IP, NFE2L2, NFIA, NFIB, NFX1, NFYC, NHSL1, NIP7, NIPA2, NIPSNAP1, NIPSNAP3A, NME4, NME6, NME7, NOAZFP, NOC4L, NOLC1, NONO, NOP10, NOP53, NOP56, NOSIP, NPC1, NPIPA1, NPTX2, NR1H2, NR2F1, NRIP1, NRIP2, NRN1, NSDHL, NSMCE1, NSMCE4A, NSUN4, NT5DC1, NTAN1, NTN4, NTPCR, NUBP1, NUCLEOLIN, NUDCD3, NUDT2, NUDT7, NUDT8, NUF2, NUFIP1, NUP58, NUP62, NUSAP1, NVL, ODC1, OGA, OGFOD1, OIP5, OLFM3, OMA1, ONECUT2, ORC3, ORMDL1, OSBPL3, OTX1, P4HA1, PACSIN2, PAM16, PAQR4, PARP1, PARP2, PASK, PAX6, PAXIP1, PBK, PBX3, PCBP1, PCBP2, PCDH7, PCDHB5, PCDHGC4, PCSK2, PDCD4, PDCD6IP, PDE1A, PDE9A, PDIA3, PDK4, PDLIM7, PDS5B, PEBP1, PEDS1, PEF1, PES1, PEX14, PEX26, PEX5, PEX7, PFDN6, PFN1, PFN2, PGAM1, PGAP4, PGK1, PGM1, PGPEP1, PGRMC1, PHF19, PHF5A, PHLPP2, PHTF1, PI4KB, PIANP, PIBF1, PIGQ, PIGS, PIGX, PIK3R3, PILRB, PIN4, PIP4K2B, PIP4P1, PIR, PITHD1, PITPNB, PITPNM1, PKM, PKMYT1, PKN3, PLAUR, PLCD1, PLCH2, PLCL2, PLCXD3, PLEC, PLEKHA6, PLEKHB1, PLEKHG4B, PLPP1, PLPPR1, PLS1, PLXNA3, PLXNC1, PMAIP1, PML, PMM1, PMM2, PMS1, PMVK, PNKP, PNPLA3, PNPLA8, PNPT1, POLR1D, POLR1G, POLR2F, POMGNT1, POMGNT2, POMP, POU3F3, PPA1, PPDPF, PPFIA4, PPFIBP1, PPIA, PPIB, PPIF, PPIL2, PPM1A, PPM1F, PPP1CB, PPP1R12C, PPP1R13L, PPP1R17, PPP2R1A, PPRC1, PQBP1, PRAME, PRCP, PRDX1, PREX1, PRKAR2B, PRKDC, PRMT1, PRMT5, PROX1, PRPF3, PRPF31, PRPF40B, PRXL2A, PSAP, PSMA7, PSMB1, PSMC1, PSMC2, PSMC3IP, PSMC4, PSMD13, PSMD2, PSPC1, PSPH, PTEN, PTGES3, PTMS, PTOV1, PTP4A1, PTPN18, PTPN9, PTX3, PUM3, PURG, PVR, PWP2, PYCR2, PYCR3, QPRT, QRFPR, QRICH1, QSOX1, QTRT2, RAB11A, RAB11FIP3, RAB13, RAB26, RAB29, RAB34, RAB5B, RAB7A, RAB9A, RABEP2, RABL2B, RAC1, RAD21, RAD54B, RALA, RALGAPA1, RALGAPA2, RALY, RAN, RANBP1, RANBP6, RANGAP1, RANGRF, RAP1B, RAP1GAP2, RAP2A, RARRES2, RASD1, RASSF9, RB1, RBBP4, RBFA, RBFOX2, RBM17, RBM3, RBMX2, RBX1, RC3H1, RCBTB2, REC8, RECQL4, REEP3, REXO4, RFC3, RGL2, RGS10, RGS20, RHBDD3, RHEB, RHOA, RHOJ, RHOT2, RIC1, RIDA, RLIM, RMC1, RMI2, RNASEH1, RNASEH2B, RNASET2, RNF111, RNF138, RNF144A, RNF166, RNF181, RNF185, RNF20, RNH1, RNLS, RNPS1, ROBO1, ROCK1, RPAIN, RPAP2, RPF2, RPH3A, RPIA, RPL10, RPL10A, RPL11, RPL12, RPL13, RPL13A, RPL14, RPL15, RPL17, RPL18, RPL19, RPL21, RPL22, RPL23A, RPL24, RPL26, RPL27, RPL28, RPL29, RPL3, RPL30, RPL31, RPL32, RPL35, RPL35A, RPL36A, RPL37A, RPL39, RPL4, RPL5, RPL6, RPL7A, RPL7L1, RPL8, RPLP0, RPLP1, RPLP2, RPP21, RPP30, RPRD1A, RPS10, RPS11, RPS12, RPS15A, RPS18, RPS19BP1, RPS2, RPS20, RPS24, RPS26, RPS27, RPS27A, RPS29, RPS4X, RPS5, RPS6, RPS7, RPS8, RPS9, RPSA, RRP12, RRP7A, RSBN1, RSBN1L, RSL24D1, RSU1, RTCB, RTL6, RTL8A, RUVBL2, RXRA, S100A10, S100A11, S100A6, SAAL1, SAE1, SAMTOR, SAP18, SARNP, SART1, SAT2, SAYSD1, SBDS, SBF1, SCAMP3, SCARA3, SCARB1, SCD, SCHIP1, SCP2, SCRN2, SCYL3, SDAD1, SDC2, SDF2, SDHAF1, SDHC, SEC11A, SEC11C, SEC23A, SEC24C, SEC62, SELENBP1, SELENOI, SELENON, SELENOS, SELENOW, SEMA4C, SEMA6D, SEPTIN11, SEPTIN7, SERF2, SERINC3, SERP2, SERPINB6, SERPINE2, SET, SETBP1, SETD5, SETMAR, SEZ6L, SFR1, SFRP1, SGO2, SGSM3, SH3BGRL, SH3BGRL3, SH3PXD2A, SHLD2, SHMT2, SHQ1, SIN3A, SIRT5, SKA1, SKAP2, SKIL, SLC10A3, SLC16A4, SLC19A2, SLC1A2, SLC25A1, SLC25A13, SLC25A17, SLC25A24, SLC25A3, SLC25A38, SLC25A43, SLC25A5, SLC27A5, SLC29A1, SLC2A3, SLC35A2, SLC35B2, SLC35B4, SLC35F3, SLC38A12, SLC39A10, SLC39A14, SLC39A6, SLC39A7, SLC40A1, SLC49A4, SLC52A2, SLC66A3, SLC6A11, SLC9D1, SLTM, SMARCA1, SMARCA2, SMARCAL1, SMC1A, SMC2, SMC3, SMC6, SMCO4, SMDT1, SMG1, SMG5, SMG9, SMIM10, SMO, SMS, SMYD4, SNAP29, SNAP91, SND1, SNRNP200, SNRNP70, SNRPB2, SNRPC, SNRPD1, SNRPD2, SNRPD3, SNTA1, SNU13, SNURF, SNW1, SNX11, SNX12, SNX14, SNX3, SNX32, SNX4, SOSTDC1, SOX11, SOX2, SPAG7, SPARC, SPATS2, SPATS2L, SPC25, SPG7, SPIDR, SPMIP4, SPNS1, SPOPL, SPRTN, SPRY1, SPSB4, SPTBN1, SPX, SQLE, SREBF2, SRRM1, SRRM2, SS18, SSBP1, SSR2, SSU72, ST13, ST6GALNAC5, ST7, STAG2, STARD7, STEEP1, STK32C, STK4, STMN1, STMP1, STOX2, STRADB, STRAP, STRIP1, STRN3, STUB1, STX12, STX4, STX6, STXBP6, SUCLA2, SUGT1, SUN2, SURF6, SV2A, SYCE1L, SYK, SYMPK, SYNC, SYNDIG1, SYNE1, SYNGR1, SYPL1, TAF11, TAF15, TAF4B, TAF5L, TAF6, TAFA5, TATDN3, TBC1D1, TBC1D13, TBCB, TBL1XR1, TCEA1, TCEAL2, TCEAL4, TCF20, TCF25, TCF4, TCP1, TCTN3, TDG, TEAD2, TECPR2, TEDC2, TELO2, TENT5A, TEX10, TFAP4, TFDP1, TFDP2, TFG, TGDS, THAP6, THEM4, THOC5, THOC7, THRA, THRAP3, THUMPD3, THY1, TIAL1, TIFA, TIGD1, TIMM17B, TIMM21, TK1, TKFC, TKT, TLCD3B, TLE5, TM2D1, TM9SF2, TM9SF3, TMCC3, TMED3, TMEFF1, TMEM107, TMEM108, TMEM109, TMEM116, TMEM141, TMEM14B, TMEM160, TMEM169, TMEM175, TMEM178A, TMEM179, TMEM200C, TMEM205, TMEM219, TMEM248, TMEM254, TMEM260, TMEM39B, TMEM51, TMEM54, TMEM62, TMEM68, TMEM9, TMEM97, TMEM98, TMLHE, TMPO, TMSB10, TMSB15A, TMX4, TNFRSF18, TNIK, TNKS, TNKS2, TNRC6A, TNRC6B, TNS2, TOB2, TOMM22, TOMM40, TOMM5, TOP2A, TOPORS, TOX4, TPGS2, TPI1, TPM3, TPM4, TPP2, TPT1, TPX2, TRA2B, TRAP1, TRAPPC2, TRAPPC2L, TRAPPC3, TRAPPC6A, TREX1, TRH, TRIM11, TRIM13, TRIM25, TRIM32, TRIM62, TRIM69, TRIOBP, TRIP6, TRMT1L, TRMT6, TRMT61A, TRMU, TROAP, TSC22D1, TSEN34, TSFM, TSLIG2, TSLIG3C, TSPAN12, TSPAN33, TSPO, TSR2, TSTD2, TTLL1, TTLL7, TUBA1B, TUBA1C, TUBB2A, TUBG2, TUBGCP2, TUBGCP5, TUFM, TWF1, TWF2, TXLNG, TXN, TXN2, TXNDC16, TXNDC5, TXNDC9, TXNRD1, TXNRD2, TYMP, TYMS, TZMP1, U2AF1, U2AF2, U2SURP, UBAC2, UBE2C, UBE2D1, UBE2H, UBE2I, UBE2R2, UBE3A, UBE4A, UBE4B, UBL7, UBQLN1, UBQLN4, UBR1, UBXN4, UFL1, UFM1, UGP2, UHMK1, UHRF2, ULK3, UPF3A, UPF3B, UQCC4, UQCR10, UQCRC2, UQCRH, USP16, USP25, USP31, USP33, USP47, USP5, USP7, USP9X, UTP11, VAMP5, VASP, VBP1, VCL, VCP, VDAC2, VDAC3, VIRMA, VKORC1L1, VOPP1, VPS35, VPS36, VPS4A, VPS9D1, VRK3, WAPL, WASF2, WBP1, WBP4, WDCP, WDR33, WDR45, WDR5, WDR54, WDR76, WDR77, WDR82, WHAMM, WIZ, WNK1, WRN, XPNPEP1, XPNPEP3, XPO6, XRCC2, XRCC5, XRCC6, XRN2, YAE1, YBX1, YEATS4, YIPF3, YLPM1, YTHDF1, YTHDF3, YWHAB, YWHAG, YWHAH, YWHAQ, ZBTB45, ZC3H13, ZC3H18, ZC3H4, ZC3H6, ZC3H7A, ZC3H7B, ZC3HC1, ZCCHC8, ZEB1, ZFP36L1, ZFP36L2, ZFYVE9, ZHX2, ZIC1, ZIC2, ZIC4, ZMAT5, ZMYM2, ZMYM4, ZNF106, ZNF112, ZNF138, ZNF143, ZNF148, ZNF17, ZNF18, ZNF205, ZNF207, ZNF219, ZNF22, ZNF221, ZNF225, ZNF234, ZNF251, ZNF275, ZNF280C, ZNF280D, ZNF281, ZNF284, ZNF32, ZNF329, ZNF33B, ZNF34, ZNF354A, ZNF397, ZNF428, ZNF444, ZNF446, ZNF484, ZNF503, ZNF521, ZNF598, ZNF608, ZNF611, ZNF614, ZNF616, ZNF618, ZNF649, ZNF664, ZNF749, ZNF764, ZNF765, ZNF77, ZNF777, ZNF813, ZNF83, ZNF835, ZNF844, ZSCAN23, ZUP1, ZWILCH, ZWINT, ZYX
